Paper: PMC7755495
Gene lists read by software from the paper's tables and supplementary files (Rummagene). Names were converted to human gene symbols, whatever the organism studied; row order is not kept.

Column: JIR2020-8813558.nxml--Cytokines
Genes (5): IL2 IL18 IL15 IL6 SETD2
